Paper: PMC4360712
Source: Rummagene, which extracts columns of genes from supplementary tables. Genes are given as human symbols even where the study used another organism, and not in the table's order.

Column: cin-suppl.2-2015-037.nxml--GENE_SYMBOL
Caption: probe sets that had non-zero coefficient estimates in the AIC-selected model are shown in **Table 3**  Probe sets with non-zero coefficient estimates in the AIC and converged modelsHDDC2SMA4LOC284014DECR1NTPCRTXN2HECTD1HPNDUFB9ZBTB38LOC284112LOC400464ANGPTL1PDLIM4RAP2CLOC645513CNPY1COL8A2FBN2C7orf31
Genes (16): ANGPTL1 CNPY1 COL8A2 DECR1 FBN2 HDDC2 HECTD1 HP NDUFB9 NTPCR PDLIM4 RAP2C SMN1 SPMIP4 TXN2 ZBTB38
